Paper: PMC8935223
Gene lists read by software from the paper's tables and supplementary files (Rummagene). Names were converted to human gene symbols, whatever the organism studied; row order is not kept.

Column: ijbsv18p2047.nxml--Gene
Caption: After total RNA extraction and cDNA synthetization, the expression levels of cytochrome P450 family **1**  Primers used in this studyCYP19A1CASP3BAXFOXO1GAPDH
Genes (5): BAX, CASP3, CYP19A1, FOXO1, GAPDH
